Paper: PMC11282242
Gene lists read by software from the paper's tables and supplementary files (Rummagene). Names were converted to human gene symbols, whatever the organism studied; row order is not kept.

Column: 41598_2024_Article_68021.nxml-Table_5-No; 41598_2024_Article_68021.nxml-Table_7-Unnamed_0
Genes (9): F8, ATP5PF, F2, F7, F9, F5, F10, F11, F3
